Paper: PMC12262070
Source: Rummagene, which extracts columns of genes from supplementary tables. Genes are given as human symbols even where the study used another organism, and not in the table's order.

Column: orr-17-299.nxml-Table_3-Biomarkers
Genes (6): ALPL, CD34, CD44, PTPRC, SOX9, THY1
